Gene lists read by software from the paper's tables and supplementary files (Rummagene). Names were converted to human gene symbols, whatever the organism studied; row order is not kept.

Genes (10): NEIL1 UNG MBD4 OGG1 TDG NTHL1 NEIL3 MUTYH SMUG1 NEIL2
Column: v1.xml-Table_1-Glycosylase

Paper: PMC4688196
